Paper: PMC7990922
Gene lists read by software from the paper's tables and supplementary files (Rummagene). Names were converted to human gene symbols, whatever the organism studied; row order is not kept.

Column: 41419_2021_3598_MOESM2_ESM.docx-0-EGF; 41419_2021_3598_MOESM5_ESM.docx-0-Antigens
Caption: to detect RNA expression through RT-qPCR. The primer sequences are presented in Supplementary Table **S1**  Table_S1
Genes (10): AKT1, EGF, EGFR, EPAS1, FUT4, HIF1A, KLF4, PDK1, PROM1, SOX2

Column: 41419_2021_3598_MOESM4_ESM.docx-0-Antigens
Caption: studies7, and information relating to the primary antibodies used is presented in Supplementary Tables **S3**  Table_S3
Genes (9): AKT1, EGFR, EPAS1, FUT4, HIF1A, KLF4, PDK1, PROM1, SOX2
